Paper: PMC11481771
Gene lists read by software from the paper's tables and supplementary files (Rummagene). Names were converted to human gene symbols, whatever the organism studied; row order is not kept.

Column: 13195_2024_Article_1583.nxml-Table_1-Gene
Genes (17): SPI1, CD2AP, MEF2C, CD33, PILRA, CASS4, ABI3, ABCA7, APOE, SORL1, RIN3, TREM2, CLU, INPP5D, BIN1, PICALM, PTK2B

Column: 13195_2024_Article_1583.nxml-Table_2-Target_1
Genes (8): ABCA7, LAT2, CD33, MEF2C, BHLHE41, AKT1, CD2AP, PICALM

Column: 13195_2024_Article_1583.nxml-Table_2-Target_2
Genes (6): MEF2C, RIN3, LAT2, PTK2B, PICALM, INPP5D

Column: 13195_2024_1583_MOESM1_ESM.docx-4-TF_1; 13195_2024_1583_MOESM1_ESM.docx-4-Aliases
Genes (8): MEF2A, BHLHE41, PICALM, YY1, PILRA, PTPN6, CHD2, SORL1

Column: 13195_2024_1583_MOESM1_ESM.docx-37-TF_1; 13195_2024_1583_MOESM1_ESM.docx-37-Aliases
Genes (21): TREM2, ABI3, MEF2C, RIN3, INPP5D, ETV5, ABCA7, MEF2A, BHLHE41, PTPN6, CD33, SF1, SORL1, BIN1, SPI1, PILRA, YY1, TYROBP, ETS2, ROS1, PICALM

Column: 13195_2024_1583_MOESM2_ESM.csv--TF
Genes (14): IRF7, SF1, IKZF1, XBP1, IRF1, BHLHE41, YY1, SPI1, ETS2, ETV5, IRF5, IRF8, STAT3, CHD2

Column: 13195_2024_1583_MOESM3_ESM.docx-0-Source_TF
Genes (10): XBP1, IKZF1, BHLHE41, ETS2, SF1, STAT3, ETV5, SPI1, CHD2, YY1

Column: 13195_2024_1583_MOESM3_ESM.docx-0-Target_gene_TG
Genes (17): SORL1, PILRA, YY1, ABI3, BIN1, RIN3, ETV5, STAT3, ETS2, SF1, PTPN6, PICALM, BHLHE41, IKZF1, CHD2, MEF2C, MEF2A

Column: 13195_2024_1583_MOESM3_ESM.docx-1-Gene
Genes (6): XBP1, IRF1, SPI1, IL4, CD33, BIN1

Column: 13195_2024_1583_MOESM3_ESM.docx-3-Single_Inhibit
Genes (5): AKT1, CD2AP, PICALM, LAT2, PILRA

Column: 13195_2024_1583_MOESM3_ESM.docx-5-Identified_target
Genes (14): TREM2, BHLHE41, PTK2B, INPP5D, CD33, LAT2, RIN3, MEF2C, YY1, AKT1, ABCA7, ROS1, CD2AP, PICALM
